Paper: PMC10806268 (part 59 of 167)
Source: Rummagene, which extracts columns of genes from supplementary tables. Genes are given as human symbols even where the study used another organism, and not in the table's order.

Column: mmc5.xlsx-h_all_v2022_1_Hs_symbols-Unnamed_159
Genes (1194): A1CF, AAMP, ABCA3, ABCC1, ABCC8, ABCD1, ABCE1, ABL1, ABL2, ACER2, ACOT4, ACP1, ACSL1, ACTB, ACTN4, ACVR2A, ACVRL1, ADAM9, ADAMTS16, ADAP2, ADARB2, ADCY6, ADCY8, ADGRL3, ADORA1, ADTRP, AFG2A, AFMID, AGAP2, AGO2, AGPAT4, AGTR1, AGXT, AHR, AIMP1, AK3, AK4, AKR1B1, AKR1C3, AKT1, ALDH18A1, ALDH1A3, ALG6, ALK, ALLC, ALOX15, AMDHD1, ANAPC1, ANAPC2, ANGPTL3, ANKFY1, ANO1, ANO4, ANO6, ANTXR2, ANXA6, AP1S3, AP2B1, AP2M1, AP3D1, APBB1, APLNR, APOA1, APOA2, APOBEC3F, APOC2, APOC3, APP, AQP3, AQP8, AREG, ARG1, ARHGAP18, ARHGAP8, ARHGEF4, ARID1A, ARID4B, ARMC5, ARMC8, ASF1B, ATF2, ATG9A, ATM, ATOH8, ATP1A2, ATP1A3, ATP1B1, ATP2B1, ATP2B2, ATP2B3, ATP5MJ, ATP6V0A2, ATP6V0D2, ATP6V0E1, ATP6V1B1, ATP6V1B2, ATP6V1C2, ATXN10, ATXN7, AUTS2, AVPR1A, AXIN2, B4GALT5, BAK1, BATF2, BBC3, BBS1, BBS2, BBS5, BCDIN3D, BCL6, BCL7B, BCOR, BCR, BDKRB1, BET1L, BICRAL, BIRC2, BLOC1S3, BMI1, BMP10, BMP2, BMP4, BMP5, BMPER, BOD1, BOLA3, BRCA2, BSCL2, BST2, BUB1B, C17orf58, C2CD3, C3, C4BPB, CA2, CABP1, CABP4, CACNB4, CALM3, CALY, CAMK2B, CARS2, CASP1, CAV3, CBL, CBLB, CBLN1, CCK, CCL1, CCL13, CCL15, CCL21, CCL3, CCL3L1, CCL4, CCNL1, CCR2, CCR5, CD109, CD209, CD28, CD2AP, CD33, CD59, CD9, CDADC1, CDC14B, CDC20B, CDC25B, CDC42EP4, CDC73, CDH23, CDK1, CDK5R1, CDKN2A, CDKN2AIP, CEACAM1, CELA1, CELF1, CELF3, CENPB, CEP135, CEP152, CEP164, CEP68, CERS4, CFAP298, CFAP44, CFLAR, CHD1, CHD7, CHMP1A, CHMP2A, CHPF2, CHRM1, CIMAP3, CLCN3, CLDN15, CLEC14A, CLEC7A, CLIC6, CLIP3, CLK2, CLPB, CLSTN1, CLSTN2, CLU, CNDP1, CNFN, CNOT2, COBL, COL16A1, COL18A1, COL1A2, COL3A1, COL6A2, COPB1, COPG1, CORO7, COX5A, CPB2, CPPED1, CPT1C, CRHR2, CRTAM, CRY1, CSH1, CSNK2A1, CSNK2A2, CST11, CST3, CST5, CTCF, CTF1, CTNNA2, CTSH, CTSL, CTSS, CXCL9, CYB5R2, CYBB, CYFIP1, CYP11B2, CYP1A1, CYP3A7, CYP4B1, CYTH1, DAGLB, DBNL, DCC, DCST1, DCTN2, DDB2, DDOST, DDX11, DDX21, DEFA3, DEFA4, DGKB, DGKE, DGUOK, DHODH, DHRS11, DHRS3, DHX16, DIO1, DISC1, DKK1, DLD, DLGAP1, DLX1, DNAH5, DNAJC15, DNASE1L3, DNM2, DNMT1, DNMT3A, DOC2B, DOCK7, DOT1L, DPAGT1, DPY19L1, DPYSL5, DRD1, DRD2, DRD4, DRD5, DST, DUSP2, DUSP22, DVL2, DYNC1H1, DYNC1LI1, DYNLL1, DYRK2, ECE1, ECSCR, EDC4, EDNRB, EEA1, EEF1A1, EEF1G, EFCAB9, EFNA5, EGF, EHD1, EHD2, EIF2AK3, EIF2B1, EIF3F, EIF4A3, EIF4EBP2, EIF4G1, EIF5A2, ELAVL1, ELAVL4, ELF1, ELOB, ELOVL3, EME1, EML3, EMP2, ENO2, ENTPD3, EPAS1, EPB41L3, EPHA1, EPHA4, EPHA5, EPHB1, EPHB2, EPO, EPS8L2, ERC2, ERCC1, ERCC6, ERLIN2, ERRFI1, ERVFRD-1, ETF1, EXD2, EXOSC3, EYA4, EZH1, EZH2, EZHIP, F11R, F2, FABP1, FABP5, FADS1, FAM20A, FANCI, FANK1, FBLL1, FBLN1, FBLN5, FBXL14, FBXL17, FBXL20, FBXL4, FBXL5, FBXO5, FCHSD2, FCN2, FCRL3, FER, FES, FEZ2, FGF10, FGF13, FGF20, FGFR4, FIS1, FKBP5, FLNA, FLRT2, FLT3, FNTA, FOLR1, FOXD1, FOXF1, FOXN4, FRMD8, FSTL1, FXN, FYN, GABARAPL2, GABBR1, GABRA5, GABRB1, GABRG1, GABRG2, GADD45A, GAL, GALNT9, GARRE1, GAS2L2, GATA2, GATA6, GCK, GCNT4, GDF15, GDF5, GDF7, GDF9, GEMIN5, GHRH, GHRL, GJB3, GK5, GLIPR2, GLUD1, GNA11, GNAI3, GNAS, GORAB, GPAA1, GPC4, GPER1, GPR132, GPR183, GPR20, GPR62, GPRASP3, GRB2, GRIA4, GRIN2A, GRIN2B, GRK6, GSDMA, GSKIP, GTF2H3, GUCY2D, GUK1, GZMB, H1-4, H1-8, H2AC1, H2BC13, H2BC17, H2BC4, H2BC9, H3C10, H3C15, H3C3, H4C12, H4C7, HADHA, HAO1, HAT1, HBEGF, HCFC1, HCRTR1, HDAC3, HDAC9, HDGFL3, HES1, HES5, HES6, HEY2, HFE, HGF, HGFAC, HIF1A, HIP1R, HK1, HLA-A, HLA-DQB1, HLA-DRA, HLA-DRB1, HLA-DRB3, HLA-E, HLA-G, HLF, HMGA2, HMOX1, HMOX2, HNRNPA0, HNRNPA2B1, HNRNPA3, HNRNPUL1, HOOK3, HOXA9, HPCA, HRAS, HRG, HSF4, HSPA1B, HSPA8, HSPD1, HTR2A, HTR3E, HTT, IAPP, ID2, IDO1, IFNA14, IFNA4, IFNA8, IFNAR1, IFNG, IGF1, IGFBP1, IGFBP5, IGFBP7, IGFN1, IGSF21, IKBKB, IKBKG, IL10, IL12RB1, IL13, IL17A, IL17RC, IL17RD, IL18R1, IL1A, IL25, IL2RG, IL6, IL9, IL9R, ILDR1, ILK, INAVA, INHBB, INIP, INO80E, INPP5A, INPP5E, INPP5F, INPPL1, INS, INSC, IPO11, IQGAP1, IQGAP3, IRAK2, IRAK4, IRF7, ISCU, ISG15, ISG20, ITGAL, ITGB1, ITGB4, ITGB5, ITPR3, JAK2, JAK3, JUN, JUP, KAT6A, KCNA3, KCNA7, KCNC3, KCND2, KCNH5, KCNJ1, KCNJ11, KCNJ13, KCNJ6, KCNMB4, KCNN4, KCTD10, KIF19, KIF2C, KIF3B, KIFBP, KIFC1, KIFC2, KISS1R, KIT, KLHL22, KMT2C, KMT5B, KPNA7, KRT28, KRT36, KRT40, KRT6A, KRT80, KRT84, KRTAP4-8, LAMA5, LAMB2, LANCL2, LARGE2, LARS2, LCAT, LCMT1, LEF1, LGALS9, LGI1, LGI3, LGMN, LHX1, LIN52, LIN7B, LIPC, LIPG, LPA, LRP1, LRRK2, LTBP1, LVRN, LYN, MAD2L1, MAGEA2B, MAGEA6, MAGEB10, MAGI2, MAP3K4, MAP3K5, MAP6, MAPDA, MAPK1, MAPK13, MAPK14, MAPK8IP2, MBOAT2, MBOAT4, MCM7, MCM9, MDFI, MED12L, MEF2C, MEF2D, MEPCE, METTL14, MFSD2A, MGARP, MGAT1, MGAT3, MGAT5, MIEF2, MIP, MIPEP, MKKS, MKNK2, MLLT11, MLXIPL, MMD, MMD2, MMP14, MMP7, MMUT, MNAT1, MORC3, MPL, MPV17L2, MRPS30, MRPS5, MRPS6, MRTFA, MSH2, MT-ND2, MT-ND6, MTG1, MTHFR, MTMR2, MX2, MYADM, MYB, MYG1, MYH9, MYO19, MYO1G, MYO6, MYOD1, MYPN, MYRIP, MYSM1, NAA40, NAP1L4, NCBP2, NCF1, NCKAP1L, NCOA2, NCS1, NDFIP1, NDUFC2, NDUFS1, NDUFS3, NEDD4, NEDD4L, NELL2, NEO1, NEUROD1, NEUROD2, NF1, NFE2L2, NGDN, NKX2-2, NKX2-5, NLGN1, NLGN2, NLRX1, NMUR2, NOD2, NOG, NPAS2, NPEPPS, NPM1, NR1H4, NR2F2, NR4A2, NRARP, NRP1, NRP2, NRTN, NRXN2, NSF, NTF3, NTNG2, NUCLEOLIN, NUMA1, NUMB, NUP93, OAS1, OAS2, OAZ3, OCRL, OGFOD2, OLR1, OPA1, OPN1MW2, OR10A5, OR10D3, OR10J5, OR1C1, OR1E1, OR5A2, OR5K1, OR6C4, ORC5, OSBPL1A, OSR1, OTUD4, OXER1, P2RX1, P2RX2, P2RX4, PACSIN1, PAFAH1B1, PAK1, PALS1, PAM16, PARP10, PCDHGA4, PCK1, PCK2, PCSK4, PCSK9, PDE12, PDE3A, PDGFB, PDGFRA, PDK1, PDK2, PDLIM1, PDXP, PDZK1, PF4V1, PHB1, PHF10, PHLDB2, PI3, PI4K2A, PIDD1, PIGH, PIK3CG, PIK3R2, PIK3R6, PINK1, PIP4K2C, PIP5K1A, PITPNM1, PITX2, PKD2L1, PKIA, PKP2, PKP4, PLA2G10, PLA2G5, PLCB1, PLCH2, PLEKHJ1, PLK1, PLK5, PLP1, PLXNA4, PML, PMS2, PNKP, PNLDC1, PNN, POC1B, POLD4, POMC, POU4F1, PPARA, PPARG, PPBP, PPIL4, PPP1R9B, PPP2CA, PPP2R1B, PPP3CA, PPP4C, PRAME, PRDM1, PRICKLE2, PRIM2, PRKAA1, PRKCB, PRKCZ, PRKD1, PRKG2, PRKN, PRKRA, PRMT9, PRNP, PROK2, PROKR2, PROM2, PROX1, PRPF19, PRPSAP1, PRR5, PSEN1, PSMA2, PSMB8, PSMC1, PSMD13, PSMD3, PSMD4, PSMD7, PSME1, PSME2, PSME3, PTGER4, PTGIS, PTGS1, PTH, PTK2, PTK2B, PTN, PTPN1, PTPN22, PTPN3, PTPN6, PTPRC, PTPRJ, PTPRZ1, PUS10, PUS7L, PVRIG, PXK, PYGO2, RAB34, RAB3GAP2, RAB5C, RAB7A, RAC1, RAD54B, RAD9A, RALGAPB, RANGAP1, RAP1A, RASA1, RBP3, RBPJ, RDX, REEP1, RELN, RERE, REST, RFX3, RHOA, RHOC, RHOD, RLIM, RNF166, RNF31, ROPN1B, RPL11, RPL14, RPL23A, RPL27A, RPL38, RPS11, RPS16, RPS27, RRM1, RRM2B, RSPH1, RTBDN, RTN4, RUVBL1, S100A9, SAMD4B, SAP30BP, SASH1, SASH3, SASS6, SCARB2, SCIN, SCN10A, SCN1A, SCN1B, SCN4B, SCN9A, SCNN1B, SCO1, SCPEP1, SCRIB, SCYL2, SDF2, SEC14L2, SEC22B, SEC61A2, SECISBP2, SELP, SEM1, SEMA3B, SEMA3G, SEMA4A, SEMA5B, SEPTIN7, SERPINF2, SF1, SF3B5, SFRP1, SFRP4, SGK3, SGO1, SH3PXD2B, SHB, SHISA6, SIGLEC15, SIK2, SIRPA, SIRT1, SIRT7, SKIC8, SKIL, SLAMF8, SLC10A4, SLC11A1, SLC12A3, SLC12A6, SLC1A2, SLC20A2, SLC22A10, SLC22A14, SLC25A22, SLC25A3, SLC25A30, SLC25A32, SLC25A39, SLC25A4, SLC25A44, SLC26A1, SLC26A8, SLC28A1, SLC2A1, SLC2A5, SLC2A8, SLC2A9, SLC30A10, SLC31A2, SLC34A3, SLC35A3, SLC38A5, SLC40A1, SLC43A1, SLC44A4, SLC5A10, SLC6A11, SLC6A20, SLC6A3, SLC7A5, SLC9A4, SLF1, SMAD4, SMARCA4, SMARCD3, SMC5, SMCHD1, SMG8, SMPD1, SMYD5, SNAP25, SNCA, SNRPB, SNX9, SOCS4, SOD1, SOD2, SOS2, SOX4, SOX9, SPAG16, SPAST, SPEF2, SPG11, SPHK1, SPI1, SPINK1, SPINK6, SPN, SPPL2A, SPTBN1, SPTSSB, SPX, SQSTM1, SRC, SRF, SRRT, SS18L1, SSPN, SSTR2, ST8SIA2, STAP1, STAT5B, STIM2, STK11, STK3, STK33, STK38, STK39, STMN1, STRC, STRN, STX1A, STX1B, STX3, STX7, SUCLA2, SULT1B1, SUMO1, SUN2, SURF4, SUZ12, SVIL, SWAP70, SYNPO2, SYT4, TACC1, TACR1, TACSTD2, TAF15, TAFA5, TASL, TBC1D10B, TBC1D21, TBK1, TBX2, TBX21, TBXAS1, TCEA2, TCP1, TCP11, TDRD7, TECTB, TEKT2, TESC, TET1, TFAP4, TFRC, TGFB1, TGFB3, TGFBR1, TGM3, THBS3, THBS4, THY1, TIFAB, TIGAR, TIMM9, TIMP4, TIRAP, TK1, TK2, TLE3, TLR3, TLR4, TM7SF3, TMED10, TMEM174, TMEM231, TMEM37, TMEM38A, TMEM53, TMIGD2, TNFRSF1A, TNFSF18, TNIK, TNNT3, TNS2, TP63, TPTE, TRABD2A, TRAF2, TRAM1, TRARG1, TREM1, TREM2, TRH, TRIB3, TRIM14, TRIM46, TRIM6, TRIM60, TRMT11, TRMT112, TRPV4, TRUB2, TSC1, TSG101, TSSK4, TTR, TUBA3E, TUT4, TXN, TXNRD2, TYMS, UBA52, UBE2D2, UBE2D3, UBE2I, UBE2V2, UBE2W, UBXN10, UBXN2A, UCHL1, UCP2, UGT1A3, UGT1A9, UGT2B17, UNC13B, UNC5D, UPF3B, USP39, USP48, USP9X, VAMP2, VAMP7, VAMP8, VAV2, VGF, VPS13C, VPS16, VPS52, VPS72, WAPL, WASHC3, WDR1, WDR91, WFDC12, WNT11, WNT3, WNT3A, WNT4, WNT8A, XCL2, XPO4, XRCC6, YBX3, YEATS4, YOD1, YWHAH, YY1, ZBTB21, ZC3H11A, ZC3H18, ZDHHC21, ZFAND2A, ZFP36L2, ZIC3, ZMAT2, ZMIZ1, ZNF106, ZNF296, ZNF385A, ZNF609, ZNF684, ZNF689, ZNF714, ZNHIT6, ZWILCH

Column: mmc5.xlsx-h_all_v2022_1_Hs_symbols-Unnamed_160
Genes (1205): ABAT, ABCA1, ABCA2, ABCA6, ABCB11, ABCB5, ABCB6, ABCC1, ABCG1, ABL1, ACER1, ACP2, ACSL1, ACSL3, ACTB, ACTG2, ACTN3, ACTR1B, ACTR8, ACVR1C, ADAMTS12, ADAMTS9, ADCY1, ADCY10, ADD1, ADO, ADORA3, ADRA2B, ADSS2, AGA, AGBL4, AGER, AGPAT3, AGT, AHRR, AHSG, AIF1, AKR1C3, AKT2, ALDOC, ALG10B, ALG11, ALKBH1, ALOX15B, ALOX5AP, ALX4, AMER1, AMN1, AMTN, ANAPC11, ANAPC4, ANK2, ANKLE1, ANKRD54, ANTKMT, ANXA1, ANXA6, AP1G1, AP1S3, AP3D1, APC, APOA1, APOC1, APOC3, APOH, AQP1, AQP5, ARAF, ARAP3, ARB2A, ARC, ARHGEF18, ARHGEF19, ARHGEF3, ARL13A, ARMC8, ARMCX1, ARRB2, ASCL2, ASF1A, ASNS, ATAD3C, ATAD5, ATF4, ATG9B, ATM, ATP13A2, ATP1A2, ATP1A4, ATP1B1, ATP2B4, ATP4A, ATP5F1B, ATP5F1C, ATP6V0C, ATP6V0D1, ATP6V1B2, ATP6V1C2, ATP6V1E1, ATP6V1E2, ATP6V1G1, ATXN7, AURKA, AURKB, AVPR1A, AVPR1B, AXIN1, AZIN2, BAAT, BAD, BAG3, BAG4, BAIAP3, BAK1, BATF2, BAX, BBS2, BBS4, BCAP31, BCL2L1, BDKRB1, BECN1, BHMT, BIN1, BIRC5, BIRC6, BLOC1S6, BMP4, BMP6, BMX, BOD1, BRAF, BRCA1, BRD7, BRDT, BRPF3, BRS3, BRSK1, C10orf71, C1QA, C1QTNF12, C3AR1, CA7, CABIN1, CACUL1, CALCR, CALM3, CALR3, CAMK2A, CAMK2D, CAMK4, CAPN1, CAPRIN1, CASC3, CASP8, CASP9, CBL, CBLB, CCDC51, CCDC88A, CCL16, CCL2, CCL20, CCL22, CCL4, CCL5, CCN1, CCNA1, CCNB1IP1, CCR1, CCR7, CD2, CD200R1, CD274, CD2AP, CD36, CD47, CD80, CD82, CDC14A, CDC14B, CDC20B, CDCA5, CDIPT, CDK5R1, CDYL, CEACAM1, CELA2A, CEMP1, CENPQ, CEP295, CFAP119, CFAP126, CFAP141, CFAP157, CFAP97D1, CFH, CFLAR, CH25H, CHAMP1, CHMP1A, CHMP5, CHORDC1, CHRM3, CHRNA6, CHRNA9, CKAP5, CLCA2, CLCC1, CLCN4, CLDN18, CLDN4, CLEC4E, CLIC4, CLN3, CLNK, CLSTN1, CLTC, CLXN, CNGB1, CNOT3, CNPY2, COIL, COL21A1, COL4A3, COL5A1, COL6A3, COMP, CORT, COX7B, CPEB1, CPNE6, CPNE9, CR1, CRABP2, CREB3L4, CRISP1, CRISP3, CRYL1, CSH2, CSNK1A1, CSNK1E, CSNK2A2, CSRP3, CST1, CST6, CTDP1, CTH, CTNNB1, CTSB, CTSW, CTTN, CUL4A, CXCL1, CXCL12, CXCL16, CXCR3, CXCR5, CYB5R1, CYC1, CYP1A2, CYP1B1, CYP4F2, CYP7A1, DACT2, DAND5, DAZ4, DBN1, DCK, DCN, DCP2, DCSTAMP, DCTN1, DCTN2, DDIT3, DDR2, DDX1, DDX17, DDX39B, DDX46, DEF8, DEFA1B, DEFA4, DEFA5, DEFB104B, DEFB129, DEGS1, DEGS2, DGKG, DHFR, DHX9, DIO2, DISC1, DKC1, DKKL1, DLG1, DLG5, DLL1, DLX2, DMAP1, DMKN, DMTN, DNAAF4, DNAH6, DNAJC15, DNMT3A, DPM2, DPT, DRD3, DRD4, DSE, DSG1, DTX3L, DTYMK, DUSP4, DVL1, DYNC1I1, DYNC2H1, DYNC2I2, DYRK3, E2F4, EEF1A2, EEF2, EEF2K, EFNA1, EFNB1, EGF, EGFR, EIF2AK1, EIF4A2, EIF4A3, ELAC1, ELAVL4, ENC1, ENDOG, ENOPH1, ENTPD5, EOMES, EPB41, EPC2, EPHA3, EPHA4, EPHB2, EPHB4, EPOR, EPPIN, ERCC2, ERCC4, ERCC5, ERCC6, EREG, ERGIC2, ERMAP, ERN1, ESYT1, ETAA1, ETNK1, EXD1, EXOC4, EXOSC2, EZH2, F11R, F2, F3, FADS2, FADS3, FAM9A, FAP, FASTKD4, FAT1, FBN2, FBXL4, FBXL7, FBXO31, FBXO38, FBXO7, FBXW7, FCER1G, FCN3, FCRL2, FDXACB1, FER, FES, FEZ1, FFAR4, FGA, FGF1, FGF4, FGFR1, FGFR2, FIBIN, FKBP4, FLCN, FMR1, FN1, FOLR1, FOXC1, FOXN1, FOXO3, FPR2, FRMD5, FRMD7, FRRS1, FSCN3, FTO, FURIN, FUS, FUT4, FYB2, FYN, FZD2, FZD8, G6PC1, G6PD, GABRA1, GABRG2, GAL3ST4, GAP43, GATA1, GBA1, GBX2, GCC2, GCKR, GCLC, GCNT2, GDF9, GET4, GFI1, GHRL, GID8, GIGYF2, GINS4, GIP, GJB4, GJB5, GLI1, GLRA1, GLRX2, GLTPD2, GLUD2, GLUL, GMFG, GMPS, GNAI1, GOLPH3L, GPAT4, GPC3, GPR156, GPR35, GPRC5B, GPT, GPX1, GPX8, GRB10, GREM1, GRID1, GRIN2B, GRM5, GSTM1, GSX2, GTF2H4, H2AC18, H2AC6, H2BC14, H3C2, H4C11, H4C13, H4C14, HABP4, HADH, HADHA, HAMP, HARS2, HAVCR2, HCK, HCLS1, HCRTR2, HDAC1, HDAC2, HDAC4, HDLBP, HEMGN, HEMK2, HFE, HGS, HIF1A, HIP1, HK2, HLA-A, HLA-DMA, HLA-DQB2, HLA-DRB1, HLA-DRB4, HLA-E, HLA-G, HMCES, HMOX1, HMOX2, HOXA10, HOXA11, HP, HS3ST1, HSD17B8, HSF1, HSPA2, HSPB1, HSPG2, HTR2B, HTR5A, ICAM1, ID1, ID3, ID4, IDE, IFI6, IFNA10, IFNA16, IFNAR2, IFNE, IFT20, IFT54, IFT56, IGF2, IGFBP5, IGHMBP2, IGSF21, IGSF8, IGSF9, IL10RA, IL15, IL18, IL20RA, IL22RA2, IL25, IL27, IL2RA, IL33, IL4, IL6, IL6ST, INAVA, INCENP, INHBC, INPP5B, INPP5F, IP6K1, IRF1, IRF2, IRF2BP1, IRF4, IRS1, ISL1, ITGA2, ITGB1, ITGB1BP1, ITGB5, ITGB6, ITK, JAGN1, JAK3, JAML, JARID2, JDP2, KANK2, KAT2B, KBTBD7, KCNA10, KCNA4, KCNC4, KCND3, KCNE2, KCNH1, KCNH6, KCNIP3, KCNJ14, KCNJ2, KCNJ8, KCNQ1, KDM5A, KDM6B, KDM7A, KIAA0753, KIF13B, KIF23, KIF25, KIF5B, KLB, KMT5B, KRT20, KRT6B, KRT85, KRTAP1-4, KRTAP5-5, LACC1, LAMA1, LAMB3, LAMC2, LAMTOR1, LAMTOR4, LAX1, LDLR, LEO1, LETM1, LFNG, LGALS1, LGALS3, LGR4, LIF, LIMCH1, LIME1, LIMK2, LLGL2, LMBR1L, LMBRD1, LMNB2, LMX1B, LOC102724971, LPAR4, LPCAT1, LRP2, LRP8, LRRC4B, LRRC8A, LRRN4, LSM3, LSM5, LTBP2, LTF, LYAR, LYN, MACF1, MACROH2A2, MAGEE2, MAP1A, MAP2K1, MAP2K3, MAP3K13, MAP3K5, MAPK3, MAPK8IP2, MAPK8IP3, MAPRE1, MBTD1, MCAT, MCOLN1, MDH2, MDK, MEIOB, MEN1, MEOX2, MEPCE, MET, METTL16, METTL21C, METTL2A, MFN2, MGARP, MGAT4C, MGME1, MGMT, MICALL2, MIMS1, MLYCD, MME, MMP8, MMRN2, MOB3C, MOGAT3, MOV10, MRGBP, MRPL2, MRPL49, MRPL9, MRPS5, MT-CO2, MT3, MTLN, MTMR10, MTNR1A, MTOR, MTPN, MTREX, MYC, MYD88, MYH14, MYH3, MYO7A, MYORG, MYOZ1, MZB1, N4BP1, NAA30, NAA60, NACAD, NAPEPLD, NARS1, NASP, NCF1, NCF2, NCK1, NCSTN, NDUFAF1, NDUFS2, NDUFV2, NECAB2, NEFL, NEK10, NEMF, NEU4, NEUROD1, NEUROD2, NEUROG1, NF2, NFATC4, NFE2L2, NHERF1, NHLRC2, NIN, NIPBL, NISCH, NKX2-2, NKX6-1, NME7, NMS, NMUR2, NODAL, NOG, NOS1, NOS3, NOTCH2, NOTCH2NLA, NOTUM, NPLOC4, NPTN, NPY5R, NQO1, NR1H2, NR4A1, NR5A2, NRG1, NRIP1, NRP1, NRP2, NT5E, NTF4, NUDT16, NUDT19, NUDT2, NUGGC, NUP153, NUP35, NUP93, NUP98, NUSAP1, OAS3, OBSL1, OCIAD2, OCSTAMP, OGFOD3, OGT, OPRD1, OR12D2, OR1A2, OR1E2, OR1I1, OR2A4, OR2AG1, OR4F3, OR5H1, OR6C2, OSBPL5, OSBPL7, OTX1, OVOL1, P2RX1, P2RY10, P2RY12, P3H1, P4HB, PABPC1, PACSIN1, PAK1, PALM, PAM, PAM16, PARD3, PARP1, PARP10, PARP6, PARP9, PAX8, PCDHGA3, PDE3B, PDGFA, PDGFD, PDGFRB, PDK2, PDK3, PDSS1, PDX1, PECAM1, PENK, PFKFB2, PFN1, PGF, PHB2, PHF23, PHF24, PIK3C2A, PIK3CB, PIK3R5, PIM1, PIP4K2A, PIP5K1A, PITX3, PIWIL2, PKD1, PKD2, PKIB, PKP2, PLA2G4B, PLCB1, PLEKHA2, PLEKHB2, PLEKHG3, PLK3, PLPP3, PMM2, PNMA2, POLDIP2, POLR1H, POLR2A, POM121, POPDC2, POU3F2, POU4F3, PPARA, PPM1D, PPP3CA, PPP3CB, PRDM14, PRDM9, PRDX2, PRKAA1, PRKCA, PRKCB, PRKCZ, PRKD3, PRKDC, PRKN, PROM1, PRPSAP2, PRR5, PRSS3, PSD2, PSMA6, PSMA8, PSMB10, PSMB11, PSMB3, PSMB4, PTCD3, PTDSS2, PTGES3, PTGS2, PTH, PTH1R, PTK2B, PTPN11, PTPN6, PTPRF, PTPRK, PUS3, PWWP2A, QARS1, QTRT2, RAB15, RAB28, RAB29, RAB33B, RAB5C, RAB7B, RAB8B, RABGEF1, RAC1, RAC2, RAD17, RAD54B, RAD9A, RAET1G, RAF1, RALGAPA2, RBFOX2, RBM38, RBP3, RBP4, REC8, RELL2, RFWD3, RFX3, RHBDF1, RHEB, RHOA, RING1, RIPK2, RMDN1, RNASE1, RNF111, RNF113A, RNF133, RNF145, RNF151, RNF167, RNF187, RNF207, RNF4, RNFT1, ROPN1, ROPN1B, RP1L1, RPA1, RPL13, RPL24, RPL27, RPL3, RPL32, RPL37, RPS17, RPS19, RPS6KA5, RPUSD4, RRM2, RRN3, RRP7A, RYR1, S100A12, S100A13, SAA1, SAP30, SAP30L, SAXO6, SCFD1, SCN10A, SCN2A, SCP2, SDC4, SEC13, SEC61B, SELENOT, SEMA3B, SEMA4A, SEMA4G, SEMA5A, SEMA6A, SEMA7A, SERGEF, SERINC5, SERPINA4, SERPINA7, SERPINF1, SETD2, SETX, SFN, SFPQ, SFRP1, SFRP2, SH3BP1, SH3GL2, SHH, SHROOM2, SIDT2, SIK2, SIN3A, SIRT1, SIRT6, SKI, SKOR2, SLC12A2, SLC12A3, SLC12A4, SLC12A6, SLC12A9, SLC15A4, SLC17A8, SLC1A3, SLC23A1, SLC24A4, SLC24A5, SLC25A18, SLC25A5, SLC38A2, SLC39A10, SLC3A2, SLC40A1, SLC4A5, SLC4A9, SLC6A1, SLC6A20, SLC6A4, SLC7A6, SMAD3, SMAD7, SMARCA2, SMARCB1, SMARCE1, SMG1, SMURF2, SNAI1, SNRPD3, SNTA1, SNU13, SNX4, SOCS3, SOCS5, SORL1, SOX10, SOX11, SOX12, SPA17, SPAG6, SPARC, SPAST, SPC24, SPDYE14, SPI1, SPICE1, SPN, SPTBN2, SRC, SRF, SRL, SRP14, SRPX, SSTR3, SSX2IP, ST3GAL1, ST6GAL1, ST8SIA2, STAP1, STC1, STK11, STK39, STK4, STMN3, STN1, STPG4, STRA6, STX3, STX4, STX5, STX7, STXBP5, SUN3, SUPT16H, SUPT20H, SUZ12, SWAP70, SYF2, SYK, SYN1, SYNPR, SYNRG, SYT1, SYT2, SYT5, TADA1, TAF9, TAGLN, TAL1, TARM1, TBC1D1, TBC1D26, TBCE, TBX2, TBX20, TBX3, TCEA3, TDRD5, TDRD7, TENT5B, TERF2, TET3, TFF3, TGFA, TGFBI, TGFBR1, TGFBR2, TH, THAP7, THBS1, THEM5, THOC5, THPO, TIAM2, TIMM8B, TJP1, TLK2, TLR4, TM9SF2, TMEM63A, TMSB10, TMSB4X, TNF, TNFAIP1, TNFRSF1B, TNFSF10, TNFSF4, TNK1, TNNI3K, TNP2, TOMM70, TP53, TP53RK, TP73, TPI1, TPM1, TRAF3, TRAF6, TRAF7, TREM2, TRIAP1, TRIM14, TRIM58, TRIM68, TRIM72, TRIP11, TRMT112, TRPM4, TRPM6, TRPV1, TSC2, TSHR, TSLP, TSNARE1, TUBA1A, TUBA4A, TUBA4B, TUBA8, TUBGCP6, TUFM, TXN2, TYK2, UBA52, UBAC2, UBASH3B, UBE2C, UBE2G2, UBE2I, UBE2L3, UBE3A, UBL7, UCHL1, UGGT1, UGT1A1, UGT2A1, UGT2B15, UGT2B28, UGT8, UHMK1, UNC93B1, UPF3A, USP13, USP43, USP50, USP8, UTS2R, VAMP2, VASP, VPS26B, VPS33A, VPS33B, VPS4B, VTN, WASF1, WDHD1, WEE2, WFS1, WIPF2, WNT1, WNT4, WNT5A, WNT8B, WRN, XAB2, XCL1, XIRP2, YBX1, ZBP1, ZBTB17, ZC3H15, ZDHHC7, ZFP36, ZFP36L1, ZFPM1, ZFYVE19, ZFYVE27, ZMIZ1, ZNF280B, ZNF365, ZNF501, ZNF622, ZNF648, ZNF681, ZNF683, ZNFX1

Column: mmc5.xlsx-h_all_v2022_1_Hs_symbols-Unnamed_161
Genes (1202): A2M, AADAC, AADAT, ABCA3, ABCA5, ABCB1, ABCC1, ABCC8, ABCD2, ABCF1, ABHD17C, ABL1, ACADVL, ACE, ACER1, ACMSD, ACOD1, ACSBG1, ACSL3, ACSL4, ACSL5, ACTL6B, ACTN4, ACVR1, ADAD1, ADAMTS18, ADCY2, ADGRA3, ADGRE2, ADGRG6, ADGRV1, ADM, ADORA2A, ADRA2C, ADRB1, AEBP1, AEBP2, AGO2, AGPAT4, AGT, AHSP, AJUBA, AK3, AKAP8L, AKR1C3, AKT2, AKT3, ALAS1, ALG8, ALK, AMACR, AMBRA1, AMOT, AMT, ANAPC15, ANAPC2, ANK2, ANKRD54, ANO9, AOPEP, AP1G1, APOA1, APOOL, APP, APRT, AQP6, AR, ARFIP2, ARHGAP28, ARHGEF15, ARHGEF2, ARK2N, ARL13B, ARL3, ARL5B, ARPP19, ARRB2, ARSB, ASGR1, ASPN, ASS1, ASTL, ASXL3, ATAD1, ATF4, ATF5, ATG4A, ATIC, ATP13A3, ATP13A4, ATP1A2, ATP1B1, ATP2A1, ATP2A2, ATP2B2, ATP4B, ATP5MF, ATP6V0A2, ATP6V0C, ATP6V0D1, ATP6V0E2, ATP6V1C1, ATP6V1F, ATR, AUP1, AURKA, AURKC, AVP, AXIN1, AXL, BAD, BAG3, BAIAP3, BAP1, BBS4, BCAR1, BCL2, BCL7A, BDH2, BDKRB2, BEND6, BEST3, BHLHA15, BHMT, BIRC5, BLOC1S1, BMAL1, BMP2, BMP5, BMPR1A, BMPR2, BRAF, BRCA1, BRCA2, BRF1, BRS3, BSND, C1GALT1, C1QBP, C2CD2L, C3, C5, CACNA1D, CACNG5, CADM4, CALHM5, CALM1, CALM2, CALML5, CAMK1D, CAMK2D, CAMK2G, CAPN2, CAPNS2, CASP10, CASR, CAV1, CBL, CCAR2, CCBE1, CCDC57, CCK, CCL1, CCL17, CCL2, CCL23, CCL3, CCL5, CCL7, CCN2, CCN6, CCNB1, CCNB2, CCNYL1, CCR2, CCRL2, CCSAP, CCT3, CD1A, CD244, CD46, CD53, CD74, CD86, CDC14A, CDC14B, CDC23, CDC42, CDC73, CDH23, CDHR1, CDK1, CEACAM1, CELA2A, CELSR2, CEP41, CERS2, CETN3, CFAP45, CFAP47, CFB, CFHR1, CHAC1, CHCHD2, CHD7, CHEK2, CHERP, CHRNA3, CHST11, CHST7, CHUK, CIDEB, CITED1, CKAP5, CKMT2, CLCN5, CLDN3, CLIP1, CLIP2, CLPTM1, CNGA1, CNIH2, CNOT11, CNOT4, CNTN2, COL13A1, COL1A1, COL2A1, COL4A2, COL7A1, COLQ, COP1, COPS3, COX19, COX6B2, COX7C, CPT2, CRABP2, CRB1, CREB1, CRIPT, CRMP1, CRP, CRTAM, CRTC3, CRYGD, CSF1, CSHL1, CSNK1D, CSNK2B, CST2, CSTA, CTBP1, CTC1, CTNNA1, CTNNBIP1, CTNND2, CTSD, CTSZ, CUL4A, CUX2, CUZD1, CX3CL1, CYB5R3, CYB5R4, CYLD, CYP1B1, CYP26B1, CYP2B6, CYP8B1, DAG1, DAP3, DBN1, DCLK1, DCN, DCTN1, DDHD2, DDX39B, DDX3X, DEFA1B, DEFA6, DEFB1, DEFB103B, DERL2, DFFA, DGAT2L6, DGKH, DHFR2, DHRS4, DHX33, DIAPH1, DICER1, DIO3, DLAT, DLG1, DLG4, DLL4, DLX3, DMBT1, DNAH8, DNAJA1, DNAJC1, DNAJC24, DNMT3B, DOCK7, DONSON, DPH7, DPP4, DPYSL3, DRC1, DRD4, DSN1, DUSP5, DVL1, DVL2, DYNC1H1, DYNC1I2, DYNLT1, DYRK1A, E2F1, EDA, EDEM1, EDEM2, EDN1, EEF2, EFNA1, EFNA2, EFNA3, EFNB2, EGFR, EGR1, EHD3, EHMT2, EIF2D, EIF4A2, EIF4E, ELANE, ELOB, ELOVL7, EML1, EMX1, ENDOG, ENTPD4, EPHA5, EPHA7, EPHB3, EPHB6, ERBB2, ERCC3, ERCC5, ERN1, ETF1, EXOSC6, EXOSC8, EYA4, EZH2, EZR, F10, F11R, F13A1, F3, FAIM, FAM53C, FAM9B, FBLN1, FBLN7, FBXL15, FBXO15, FBXO38, FBXO7, FBXW8, FBXW9, FCHO1, FCHSD2, FER1L5, FERRY3, FEZF1, FGA, FGB, FGF10, FGF18, FGF2, FGF22, FGF3, FGFR3, FLII, FLNA, FLVCR1, FMN1, FMR1, FOLR2, FOS, FOXA1, FOXA2, FOXE3, FOXG1, FOXJ1, FOXK2, FOXM1, FOXO4, FREM2, FRZB, FSCN3, FSTL4, FTO, FURIN, FUT7, FXR2, FXYD1, FZD4, G6PC2, GAA, GAB1, GABRA2, GABRG3, GADD45A, GAL3ST2, GALNTL6, GAP43, GATA1, GATA3, GBA1, GBP1, GCC2, GCG, GCK, GDF5, GEN1, GH1, GHITM, GHR, GHRL, GLRA2, GLRA3, GLS, GML, GNAI2, GNAI3, GNPTAB, GOLGA6A, GPD1, GPHRA, GPR149, GPR3, GPR37, GRAPL, GRB2, GRHL2, GRIA4, GRID2, GRIN2C, GRIN3A, GRSF1, GRXCR2, GSK3A, GSPT2, GSTA3, GSTA4, GTSE1, GUCA1ANB-GUCA1A, GUCY2D, H1-8, H2AB3, H2AC19, H2AX, H2BC4, H2BC8, H2BC9, H3C3, H4C3, H4C9, H6PD, HACD4, HAP1, HBB, HBEGF, HCK, HCLS1, HCRTR1, HDAC1, HDAC2, HELB, HERC5, HEYL, HILPDA, HIP1R, HIPK1, HK1, HLA-DMA, HLA-DMB, HLA-DRA, HLA-DRB1, HLA-DRB3, HLA-DRB5, HLA-F, HLX, HMGB1, HNF1B, HNRNPA1, HNRNPC, HNRNPU, HOMER3, HOXA11, HOXB1, HOXD8, HP, HPN, HRAS, HRH2, HSPA1A, HTR2A, HTR3D, HTR6, HTR7, HTRA2, HTT, HYAL2, HYAL3, IAPP, IDH1, IFFO1, IFI16, IFNA13, IFNA17, IFNB1, IFNG, IFT172, IFT46, IFT74, IFT80, IGF2R, IGFBP3, IGSF21, IKBKG, IL10, IL15RA, IL18, IL1A, IL34, IL4R, IL6R, IMMP2L, INCENP, INHA, INPP5D, INPP5J, INPP5K, INS, IP6K1, IQGAP1, IRAK3, IRAK4, IRF3, IRF4, IRF8, IRS2, ISG20, ITGA1, ITGA3, ITGA5, ITGA6, ITGAM, ITGAX, ITGB2, ITGB6, ITGB7, ITIH1, ITIH6, ITPKA, ITSN1, JADE1, JAGN1, JPH2, JUNB, KANK2, KAT2A, KAT6A, KATNA1, KCNA5, KCNB1, KCNE5, KCNH1, KCNIP2, KCNJ11, KCNJ15, KCNJ3, KCNK4, KCNS1, KCTD11, KCTD13, KDM1B, KDM2B, KDM5C, KIF15, KIF22, KLC3, KLF15, KLF17, KLF9, KLHL18, KLHL25, KLK6, KLRC4, KNG1, KPNA2, KPNB1, KREMEN1, KRT40, KRT7, KRT86, KRTAP5-2, KTI12, L1CAM, L3MBTL3, LAMC1, LAPTM4B, LARGE1, LARP1, LARP1B, LCA5, LCAT, LCE3D, LCK, LDLR, LEAP2, LEO1, LEP, LGALS3, LGR4, LHFPL4, LHX2, LIF, LILRA5, LIME1, LIN28A, LLGL1, LMAN1, LMO2, LMTK2, LPAR3, LRP2, LRPAP1, LRRC10, LRRC26, LRRK2, LSM14A, LTF, LYPD1, LYST, MACROH2A1, MADD, MAGEB16, MAK, MAL, MAN1A1, MAP2K2, MAP2K5, MAP2K6, MAP3K11, MAP3K13, MAPRE3, MAPT, MARCHF1, MARCHF3, MAST1, MCL1, MCUB, MDK, MDM2, MECOM, METTL18, MFN2, MGAT1, MGAT2, MGST1, MISP, MKS1, MLEC, MLKL, MLLT3, MLST8, MLYCD, MMP9, MMS19, MPC2, MR1, MRE11, MRNIP, MRPL33, MRPL4, MRPL41, MSN, MSTN, MT-ATP6, MT-CYB, MTHFD2, MTM1, MTOR, MTR, MTSS2, MYH4, MYL11, MYO9B, NAE1, NAIF1, NAIP, NBN, NCR2, NCS1, NDN, NDUFA1, NDUFA13, NDUFS1, NDUFS3, NEGR1, NEUROD1, NEUROD2, NEUROG3, NF1, NFIB, NFKBID, NHERF1, NHP2, NIPBL, NKX3-1, NLGN3, NLN, NLRC4, NLRP10, NMB, NMT1, NOC2L, NOD2, NOS3, NOTCH1, NOVA1, NPB, NPHP4, NPPC, NPR3, NR2E1, NR3C1, NR4A2, NR4A3, NRG2, NRP1, NSMCE2, NSMF, NSRP1, NSUN2, NSUN3, NTN5, NTRK1, NTRK2, NUDT2, NUPR1, NUSAP1, OAS2, OOEP, OPN1LW, OPRK1, OR10A7, OR10H4, OR12D1, OR1D5, OR2AJ1, OR2F1, OR4E2, OR52K2, OR9A4, ORMDL1, OSBPL8, OTUB1, OTULIN, OVCA2, OVOL1, OXR1, OXT, P2RX6, PAK2, PANK2, PAPPA2, PARD3B, PARK7, PARP9, PATZ1, PAX2, PC, PCDH9, PCDHGA2, PCDHGB4, PCK1, PCNA, PCYOX1L, PDE4A, PDE4DIP, PDGFB, PDK3, PDK4, PDLIM2, PDZD8, PDZK1, PEG10, PES1, PFDN5, PFKM, PFN1, PHB1, PHF10, PHF19, PHLDB1, PHOX2B, PI4KB, PIEZO1, PIGR, PIGV, PIH1D1, PIK3C2B, PIK3R1, PIKFYVE, PIN1, PINK1, PIP4K2B, PJVK, PKD2, PKLR, PKN1, PKP4, PLA2G4D, PLAA, PLCB1, PLCG2, PLEKHG2, PLRG1, PLS1, PM20D1, PNP, PNPLA2, PNRC2, POFUT3, POLE3, POLR1B, POM121, POMC, POMT2, POP4, PPARD, PPARG, PPBP, PPIF, PPIP5K2, PPL, PPP1R3B, PPP1R9B, PPP2R1A, PPP3CA, PPP3CC, PPP4R3B, PRAME, PRAP1, PRDM6, PRELID1, PRKAA2, PRKAR1A, PRKCA, PRKCB, PRKCD, PRKCE, PRKCH, PRLR, PRODH2, PRPS1L1, PRTFDC1, PSMB11, PSMB5, PSMD13, PSMD14, PSMD2, PSMD9, PTAFR, PTK2, PTPN11, PTPN5, PTPRB, PTPRC, PTPRS, PXN, PYHIN1, QKI, RAB11FIP5, RAB15, RAB17, RAB33B, RAB35, RAB8A, RABL3, RAC2, RACK1, RAD1, RAD17, RAD51, RAD54L, RALA, RALGAPA1, RAMAC, RAPGEF1, RAPH1, RASA1, RB1, RBL2, RBM46, RBPJ, RCC2, RDH12, REG3A, RGS4, RHEB, RHOQ, RHOT2, RICTOR, RIF1, RMND5A, RNASE2, RND3, RNF133, RNF183, RNF5, RNGTT, RNPS1, ROBO1, ROCK1, ROCK2, RPH3A, RPL10A, RPL22L1, RPL38, RPS18, RPS2, RPS8, RPSA, RPTOR, RSPO3, RTN4, RUBCN, RUFY4, RXFP2, RXFP3, RYR2, S100P, S1PR1, S1PR2, SAA1, SBDS, SCIMP, SCLT1, SCN2B, SCRIB, SCT, SCX, SEMA6A, SEMA6B, SEMA6D, SEMG1, SEPTIN4, SEPTIN8, SERPINB5, SERPINE1, SERPINE2, SERPINF1, SESN1, SESN2, SETD7, SFR1, SFRP2, SGCD, SGPL1, SGSM3, SH2B1, SH3BP1, SH3BP4, SHC1, SHOX2, SIPA1L1, SIRPA, SIRT1, SIX4, SKI, SLBP, SLC11A1, SLC12A6, SLC12A9, SLC15A1, SLC17A5, SLC17A7, SLC19A1, SLC1A4, SLC22A13, SLC24A4, SLC25A18, SLC25A29, SLC27A1, SLC2A4, SLC34A3, SLC35A4, SLC35B2, SLC35B3, SLC4A1, SLC51B, SLC5A7, SLC66A1, SLC6A17, SLC6A20, SLC6A6, SLC8A1, SLC8B1, SLC9A8, SLC9B2, SLIT2, SLIT3, SLX1A, SMAD4, SMARCA4, SMG7, SNAP25, SNCA, SNN, SNX3, SNX8, SOCS4, SOCS6, SOD2, SOX9, SP3, SPDYA, SPG7, SPHK2, SPI1, SPICE1, SPPL3, SPRED1, SPRED2, SPTA1, SPTBN5, SQSTM1, SRC, SRD5A1, SRD5A3, SRPRB, SRSF6, SRY, SSC5D, SSH1, SSTR5, STAT1, STAT5B, STAU1, STAU2, STING1, STIP1, STK39, STOM, STOML2, STX4, STXBP1, SULF2, SULT6B1, SUMO1, SUN2, SUN3, SUV39H1, SVBP, SVIL, SVIP, SYDE2, SYK, SYN1, SYN2, SYNE2, SYT7, TAB1, TAC3, TARS3, TBC1D20, TBC1D24, TBX20, TBX5, TBXA2R, TCEA1, TCTA, TFPI, TGFB1, TH, THBS1, THBS3, THBS4, THOC6, TIAM1, TIMP3, TJP1, TLN1, TLR10, TLR6, TMEM14A, TMEM18, TMPRSS4, TMSB4X, TNF, TNFAIP3, TNFRSF13C, TNFRSF1A, TNFSF18, TNFSF8, TNKS, TNS2, TOP3B, TP53, TP53BP1, TPD52L1, TPR, TRAPPC4, TRAPPC6B, TREM2, TREX1, TRIB3, TRIM27, TRIM49B, TRIM71, TRMT10C, TRPM2, TRPV5, TSC1, TSLIG1, TSLP, TTLL6, TUBA1C, TUBB6, TYRO3, TYRP1, UBE2L5, UBE2O, UBE2U, UBE2W, UBE3A, UBL4B, UBR1, UBR2, UFM1, UGT1A10, UGT1A3, UHMK1, UHRF1, UMPS, UNC5B, URI1, USP14, USP18, USP25, USP4, USP7, VANGL1, VASP, VCP, VEGFA, VIL1, VIPAS39, VIRMA, VPS18, VPS35, VPS4B, VPS53, VTA1, WAS, WASF2, WASL, WBP2, WDR48, WDR55, WDR81, WIPI1, WNT1, WNT2, WTAP, XPA, XRCC6, YBX3, YRDC, YWHAE, YWHAH, ZBBX, ZC3H11A, ZC3H18, ZDHHC7, ZNF184, ZNF277, ZNF365, ZNF569, ZNF639, ZNF653, ZNF664, ZNF675, ZPR1, ZW10
